Paper: PMC11100118
Source: Rummagene, which extracts columns of genes from supplementary tables. Genes are given as human symbols even where the study used another organism, and not in the table's order.

Column: 12916_2024_3319_MOESM2_ESM.docx-0-Gene
Genes (19): ACTN4 CBX4 CNN3 COPS3 EZH2 EZR FASN HMGB1 IMP3 KDM6B KEAP1 MYH9 PRAME PTEN RAB22A SKP2 SPAG5 TRAF4 ZEB1
